Paper: PMC7021791 (part 1 of 5)
Source: Rummagene, which extracts columns of genes from supplementary tables. Genes are given as human symbols even where the study used another organism, and not in the table's order.

Column: 41467_2020_14639_MOESM2_ESM.xlsx-Table_S3-Supplementary_Table_3_Cox_regression_analysis_for_IP_and_other_related_variables
Caption: 472 melanoma patients for whom RNA-seq data and patient outcome were available (Supplementary Table **1**)  Supplementary Tables
Genes (8): PSMB8, PSMB6, IFNG, CD4, PSMB5, CD8A, CD3G, PSMB9

Column: 41467_2020_14639_MOESM2_ESM.xlsx-Table_S7-Unnamed_5
Caption: 472 melanoma patients for whom RNA-seq data and patient outcome were available (Supplementary Table **1**)  Supplementary Tables
Genes (2120): HNRNPF, UBTF, PTPRG, SNX6, TMED9, ACTN4, FUNDC2, GATAD2B, VPS33A, TCF12, LRP2, BRK1, PBK, NCAPD2, RIT1, FMNL2, SIAH1, ROCK2, EIF4G1, ZNF780B, ABCA7, ZNFX1, RELA, TRMT44, B2M, INTS10, PRKD1, CDK10, PTBP3, CHRND, NDUFC2, EXTL2, EHBP1, SEC31A, NOMO3, TSC22D3, SYNCRIP, LMNB2, TMEM175, RGS2, MT-CO1, LAMP2, ATP2A2, FRMD8, PMEL, ALS2, RARB, POLR1F, SLC30A5, UTP4, DOCK7, P3H3, BRD8, CDK4, DGCR2, XIAP, FASN, PRKDC, POLR2C, SPTLC2, TMEM127, RBM39, CAMSAP2, CDC37, WEE1, DCTN3, ERCC3, PHF3, TNC, RIPK2, RAB27A, GSTK1, SHC1, CNPY4, PDE4DIP, DEGS1, IPO8, EHD1, MYO1C, CDK9, FBXO17, NUP35, KLHL21, TRAF3IP2, TAF9, EXT2, APOO, PWP1, M6PR, SLC10A3, ABTB2, PIM3, GNAI1, WDR36, LAMC1, HEBP1, ATM, TMEM242, APLP2, PNRC1, ITGB3, CNN3, HERC4, DDX24, H2AZ2, ATRX, SLC35E1, HIRA, DNAJB14, NUP62, RBM28, EEF1G, POLDIP3, CALR, SSR2, CLIP1, DSG1, DDX21, APP, KPNB1, EHMT2, CTSL, PARK7, SDAD1, EP300, POLR1B, BUD23, SLC16A1, LDHA, IFI27L1, DNAJC10, POLR2J3, STK3, BEX5, SNX4, TAOK3, SREK1, NOL6, FBXW9, DHPS, XPC, QTRT1, ARSB, UTP3, TIMM29, NME2, NDRG4, NOL7, QTMAN, EEF1E1, UAP1, HERC3, PKP4, CAD, FERMT2, EYA2, BLZF1, PELI3, EMC1, GNL3L, DHX30, TACC3, RACK1, SRPX, COPS6, FMN1, XPO5, CSPG4, SAGE1, MFSD8, LAP3, QKI, NCOR1, GPALPP1, TUBG1, PEG10, YME1L1, BAZ1A, EID1, CD44, N4BP2L2, CD109, SEPTIN7, DRG2, UBA1, DMXL2, CPSF1, CSE1L, FXR2, UBA6, POLR2L, EIF3H, PUSL1, PPP1R7, AP3M1, CERCAM, RSPO1, RNFT2, FREM2, KDM1A, ARL6IP5, BTF3, SENP6, EIF3A, KANK2, PHB1, EXOC2, TOP2A, SPIRE1, GMPR, GPN1, DBF4, NR2F1, TBCK, NFE2L1, MAVS, EDEM3, CDK11B, CCDC93, WDR1, TYK2, CCDC66, LOXL4, FSD1, B3GALT4, CTHRC1, EVI5L, SPCS2, RIOK2, MBNL1, CAMTA1, DLST, PATL1, SUN1, HEATR5A, NAV3, RCBTB2, HIPK2, FNIP1, POLR3G, LILRA2, VAC14, FLII, FRG1, TJAP1, PRELID2, LIG1, CIAPIN1, NUP93, FANCI, RBM38, RNF20, MTCL1, MPDZ, ANKHD1, ECD, AUP1, CD276, TMED4, RPIA, SESN1, ABCF1, RBM14, SNX17, SLC5A6, TMEM41B, HMMR, LRCH4, ICE2, APOOL, SPAG7, FDPS, SMU1, TMEM147, COA1, DHX29, ATP6V0A2, EPS8, TELO2, CEP57, OXR1, EIF3D, LAMA4, ABCF3, ATP13A3, RPGRIP1L, MYOF, CTSD, HEXA, ZMYM4, WDR81, RPAP3, ACE, CBX2, SSR3, LMLN, ACSL1, TRIO, BTBD2, PHYKPL, ATP1B3, CLP1, SLC37A3, KDM5B, DDB2, ST13, FN3K, MIF, UBR1, BRAT1, NUDT4, CCDC91, CDCA2, TIMM50, CCNB1, ACTR8, PLLP, LARP1, GTF2I, ATR, LAMB2, SECISBP2L, SRP68, LPP, SCP2, TMEM59, DENND6A, NOC4L, NIBAN1, NSMCE1, CAP1, RSRC1, SYT16, RCOR3, SIPA1, PIP5K1B, XXYLT1, KIF20B, TRIP12, WDR70, GCN1, RAB8B, CENPB, CCDC77, CLIC1, MYLIP, ARSG, DOCK4, ATP9A, PHF23, SRPRA, FRS2, THYN1, SGCE, JUP, PARVB, DTD1, POMP, DDOST, TUBA4A, TTC3, AMPD2, SRP72, SLC12A4, GPAT3, CAVIN1, COPA, NUMA1, SMG1, AURKB, GHITM, PSMA6, CFAP221, TIMP1, PSMD4, DYDC1, PTPRO, PRRG1, PEX6, HK2, AVL9, CABLES1, FAIM, PRC1, IFNA13, TK1, RHEB, PPIB, VPS16, SHBG, RRN3, SLC1A4, MKLN1, PSMD8, CPSF7, TP53BP2, DHX15, CADM4, MAP9, ASNS, S100A1, CHD8, SELENBP1, TXNL4A, HBEGF, GIT2, WDR43, HAPSTR1, SYT6, ACSL3, VPS35, TCP10L, MVP, BCAP31, IFT80, TRMT1, BICD2, ATAD5, CTNND1, CPSF3, NCKAP5, SRA1, RSU1, SMTN, PLA1A, SYNE2, RHOC, COPS5, MYL6, HSP90B1, IFI30, LIPE, IDE, TNPO2, CYGB, AHCY, ANO1, FBXO7, EIF4E, MYO6, PKMYT1, COTL1, HNRNPR, PHLDB1, PFDN6, SMAD2, TRMT5, CAPNS1, PRR12, DSTN, WDR18, LRCH3, FLNA, PIK3R1, ANKRD20A1, TRPM7, ENO1, PABPC5, FNIP2, KIFC1, BAG5, FBXL5, KIF13A, RGS10, CDC42BPA, ILF3, KITLG, NFYC, SACM1L, NCBP2, BOP1, METAP2, CSRNP2, CIART, MPND, FBXO5, PA2G4, ENTPD6, PTPA, OAZ1, DDX6, TTLL7, PRRC2B, TP53RK, CIP2A, MAP2K2, TNPO1, GSTM1, GPSM3, TRPC1, TBK1, RPTOR, LHX2, TSC2, LIG3, MDN1, CFL1, PPP1CB, NRIP1, GMEB1, HPS5, AREL1, NUP160, GAK, FHOD1, MAPKAP1, RPRD2, SEC62, GNL3, SRPRB, PPWD1, CCZ1, PAWR, SAMM50, TBC1D8B, ELP3, ISG15, BOLA3, CLSTN1, RBM23, UBE3C, RASAL2, RBM4, SPAG16, VPS13D, PALS1, PEX7, DCT, LRRK2, MLF1, USP28, NMD3, TRAPPC2L, EMC4, FREM3, SMYD4, JUND, EEF1A1, TMTC2, MEIKIN, GLRX3, SHQ1, TBCA, APOL2, ENC1, PITPNA, NEDD9, SCAMP1, SLC25A32, SRC, ACSL4, TRIM9, FBXW5, IGF1R, QTRT2, SAE1, UHMK1, ARPP21, VEPH1, RMDN1, PPP2R5D, SP100, CHCHD6, CC2D1A, TIPARP, CUX1, SMIM20, KIF5B, TMCO6, GALNS, RGS4, PCBP4, VMP1, CDC123, RPL23, ATN1, DDX42, UBN1, SGPP1, DERL1, CUZD1, SOX10, MED14, UBE2T, EFS, FXR1, SMPD4, REPIN1, ROCK1, PMF1, HIPK3, PIGO, ORMDL3, LINS1, STX8, ACBD5, FBXO3, PES1, BRD4, PRMT5, GRINA, KIF7, ACSBG1, APEH, RPLP1, MAPK1, GTF2A1, MGLL, PAQR4, TEP1, IFIT2, NCS1, ZNF850, TAMALIN, PHLDA1, FBXO25, PDCD11, DVL2, RDH13, ZHX3, SRP54, STXBP1, CRNKL1, RPLP0, METTL9, CORO1B, APMAP, RFTN2, CHAF1B, KMT5A, AIMP2, GPD1L, ABCF2, RTL1, TOM1L1, ADD1, PEX12, SCPEP1, PCMTD1, MTMR2, FBH1, ANKZF1, GNB5, DTX2, CTPS2, INTS5, KLHDC2, C1orf198, SLC26A5, DIP2C, TAF1B, NR4A1, DDIT4, ATPAF1, ASCC2, AFDN, ASH2L, NACC2, BUB1B, ZNF143, CEP350, DHRS3, TRIM33, UBAP2L, ERC1, TXLNA, SOX30, ROPN1, NMB, LRIG2, NT5C3B, ITM2C, ZNF567, ARMC6, WDR75, GOLPH3, TTLL8, CDR2, TMX3, NFAT5, EXOC4, YIPF2, SPG11, PLRG1, RMP64, KIFBP, NOLC1, EIF4A1, RPL13A, MORF4L1, PIAS3, KLHL13, SDSL, CAPN3, TAF4, LIMA1, OR6K6, TOM1, ZNG1F, COPB1, ZWINT, AAK1, STT3A, PBRM1, SAFB, NAV2, PUM1, LCP2, RPA1, ARMC8, MLXIP, SPSB4, KIT, SUPT5H, SUPT6H, ARHGEF18, OAS3, VPS35L, SHROOM2, TMEM269, NAT10, DCPS, IMP3, TMEM106C, ERI3, GNPAT, C19orf53, AMOT, ITSN1, TBCD, ABHD2, DDX17, CEPT1, SON, WDR3, EIF3L, SKIC2, UBR4, NSUN5, CNTNAP3, API5, OSGEP, MCUR1, RNF144A, EIF3C, PTGR3, ESYT2, SYNM, CADPS, LPIN1, CHKA, NENF, TIMP3, ARPC5, TBX2, KIF1B, ITCH, PDCD5, CD99, PLK2, SPDL1, CSDE1, CDK6, MACC1, ASAH1, MYO1B, CRYAB, VAMP7, RPL35, KANK1, ZCCHC14, TPD52L2, MT-ATP6, STK39, AAAS, HLTF, ELF1, PHF20L1, DGCR6L, TMEM214, ARPIN, PI4KA, LAMB3, PSME2, ELOVL5, VRK3, SRP14, SDC3, RAD23A, RNF216, CLK2, UQCRQ, ELOC, TDRD7, IFT81, RBM34, FKBP4, RLIM, HCFC1R1, DEK, HSDL1, COMT, SLC9D1, COPG2, SLFN5, SGK1, ATP6V1E1, HPS4, LSM14A, ITPRID2, THOC5, HOXA4, RPL9, ATXN2L, XRN2, TNRC18, TUBGCP5, CETN3, ELF2, TPP1, ARSL, SELENOT, SMARCA2, NCOR2, SETX, SPECC1L, TTF1, CACNA1D, MAML1, ANP32A, NAA20, MTSS1, BANF1, DPP9, KLHL5, WDR46, SNTB2, CTBP1, CETN2, GDI2, ARHGEF3, NMI, COMMD2, LRRC20, ZFTRAF1, NBR1, CROT, ADAT1, PRRC2C, RPL5, MICAL3, ANO4, CYP4F8, VPS26C, IPO7, HMGB1, VPS54, DCN, MPV17, SLTM, FN1, ZFR, SLC66A3, RPL31, SPAG9, SRRM2, RNMT, SF3B2, AP1S1, PCSK5, FBXO21, CENPF, NOP58, SEC63, RPL7, RAB38, ARF4, POLM, UBE3B, CPNE2, PNKP, SET, ERBB3, KDM7A, KDM4B, GPNMB, ZXDA, SMC4, LDOC1, UBE2D3, NUSAP1, ASTN2, CHERP, IKBKG, PGAP1, RIF1, TTF2, AKAP6, CDC16, RBM7, FDFT1, NFE2L2, UBAC2, EVI5, EI24, DIDO1, HEATR6, SEC22B, ADPRM, PLIN2, ERCC2, ANKRD17, CPNE1, KIFC3, LAMA1, UXT, EWSR1, WWP1, RTF1, UPF1, HMCES, HNRNPK, IMPDH2, GSTA4, AP5B1, NQO1, AP1G2, FKBP10, GANAB, CFLAR, POLD3, ITPKB, SELENON, FAM193A, DNM2, CHMP3, FBXL15, GRK6, MCM6, IL4R, DYM, SLC39A14, ZDBF2, CUTA, USP9Y, DDX18, NKIRAS2, RPS15, TAF6, TKT, ATG3, DRAP1, OTUD5, POLR3C, MBNL2, SQLE, MYO1E, YEATS4, MCM9, ODAD2, MSH6, RBM12, MLX, SEC11A, DHX36, CNPPD1, SNAP47, SYCP1, CCT5, ELP4, SEC23A, ODF2, NRF1, PHF14, ZNF106, UBE4B, ITIH6, HSPB1, FREM1, PPP6R1, SYCE3, ARMC9, GLYR1, SPTBN1, JAK1, GBF1, RUNX1, USP54, HEPH, NONO, RPL15, RSF1, TMEM231, LYPLA2, BCL6, WDHD1, BCOR, RPL4, SIMC1, UQCC5, ETF1, NOP14, IQGAP1, CIZ1, IP6K2, FAM177A1, RPL22L1, PIK3R2, LMF2, GPM6B, BRCA2, DDX49, MUL1, PPFIBP1, LBR, ACD, TUBB, MDC1, UBR5, ORC2, MTCH2, BLTP2, ATP6AP2, DIP2A, ANXA5, PCM1, RFC1, PRDX6, NAA30, SLC33A1, MED15, CNN2, GAPVD1, IGSF3, TUSC3, RPL8, CUL1, RAN, DPH6, ITM2B, SLC30A1, SSRP1, ARID4B, CHAF1A, PBX1, HAGHL, HNRNPL, HYCC1, MTA1, PPP5C, CFAP298, DDX11, BRCA1, BCL2L12, GPAA1, ASPNAT, TLK2, BTG1, FLYWCH1, UBL5, EDC4, MYO5A, UHRF1, POLD1, ZER1, NIP7, MMP16, CENPO, TAF5L, RIPOR2, RPS9, PPM1A, MOSPD2, WDR45B, CWC27, PRKRA, TRIP4, TMCO1, TMX2, CCAR1, PLEKHM1, KXD1, DPP7, PPP1CA, HERC2, BTBD3, CDK1, PRAME, PSMB7, EEF2, FBL, FSAF1, LRP10, MORF4L2, NOP56, UBE2N, SNRNP70, MITF, KIRREL1, SOD2, ATOX1, KAT2A, IVNS1ABP, ZMYND8, CKAP5, FZD1, MIGA1, ATL3, EXTL1, PDS5A, ARHGAP19, PROS1, CTSV, POLR2G, PUF60, CPSF6, ALG14, GSTP1, SKP1, TBC1D1, SDC4, DHX37, EFL1, STK17B, IKBIP, MAD2L2, ZC3H13, POLA1, ADGRG1, RDH5, TFPT, RBM43, MMP17, INVS, STAT1, UBFD1, KLHL7, RNF123, VGLL4, MYH9, SH2B1, SCML2, CPNE3, CXCL16, KIF15, CWC22, HKDC1, UBA3, CLCC1, FARSA, PPIA, DDB1, HMCN1, ANXA1, PINX1, NEFL, ARPC2, AKAP13, GAS7, WDR77, WDR11, EXTL3, LCOR, PEX13, P2RX5, ZNF207, CDK5RAP2, ARL4D, KIF11, CSNK2A2, CCNI, ATP5MK, SAMD4B, CHID1, URB2, HNRNPUL1, NOP10, CHADL, YY1, MYBBP1A, UQCR10, CIB1, AGPAT3, ATRN, TSC22D1, EXOC6B, COBLL1, AKTIP, MATCAP1, PEA15, LNX2, DHX9, TANK, UMAD1, EEF2KMT, TMBIM6, ZNF280D, PARP1, STARD10, TAF6L, TAF1, MFAP1, BIRC6, POLR3A, STAT6, NPTXR, RGPD4, SF3A2, RAD21, TFRC, EIF2B4, POP1, SLC15A3, RRP36, ANKH, AAMP, ANAPC5, GPD2, MSH2, EP400, ARID1A, MIEF1, CTNNB1, POLR2B, FAM120A, IQGAP3, SLMAP, GNPNAT1, RNFT1, STARD5, ARRDC1, FGFR1OP2, SUGP1, IFNAR1, CRLS1, TMCO2, GNS, C12orf43, TMEM259, CCPG1, ARHGEF2, NPHP3, POC1B, SCOC, RTTN, DDX27, FASTK, PSMD3, MBOAT7, TNRC6A, ANO6, G3BP1, SIX4, MAP4K4, LMNA, HDAC8, USP19, ERBIN, UBL7, SC5D, EIF2AK4, BAP1, HACD3, LRIF1, OBSL1, SRSF6, AHI1, FUBP3, KMT2E, GRHPR, NAXE, GBP6, ECHDC1, GNPTG, ARMC3, TOP3A, DRAM1, CAV1, SF3B1, TOMM40, GDF15, OGT, PIK3C2A, ITLN2, RBP2, HIPK1, RGS22, FOXK2, MYO10, NUP155, PARP14, PDIA3, PARVA, EIF4G2, TJP2, EIF3K, RPS7, TOB2, KDM1B, AP3M2, SNRK, HYLS1, BAG4, RPN1, POLR2A, MID1, EIF3I, DDX1, RFX7, CLASP1, BTAF1, HAX1, NEK6, TRIM24, DTL, RNF14, ANXA2, SRRD, ZEB2, USP10, TCF20, SVIL, HCFC1, WDR74, QSOX1, GNPDA1, BRI3, HDAC5, JPH1, DCTN4, PPIE, COPRS, PXN, PCBP3, ALDOA, EDNRB, POLD2, HNRNPLL, LCLAT1, PCNA, AXIN1, CTSA, CMC2, CHCHD7, SUN2, WNK3, GRB2, IL1RAPL2, NIT2, WNK1, RPL23A, EPB41L2, PPTC7, IFT27, TRIM5, PTGFRN, TMEM63B, DYNAP, EPRS1, WDR26, ZC3H14, PARG, ERO1A, AMZ2, IMMT, ATP5MJ, RIOK1, ATF6B, ERH, ANO10, DCUN1D5, TAB1, COX14, LAT2, CBLL1, PIGB, LSM7, P3H4, CAPRIN1, TTC5, DDRGK1, SIK2, UGT8, PTBP1, SERPINH1, THTPA, RAI14, UTP20, RPS8, COPS2, HDGFL2, VAT1, TGM6, ATRIP, CIRBP, SAR1A, BBS5, RPS2, TLN1, COPZ2, CBX6, PGK1, ERLIN2, RRAGA, TCF25, PTK2, MTDH, KCNQ5, ASXL1, MIA, TAF8, KDSR, DNMT1, TRPV2, USP36, SPEN, NFIL3, DDX47, HIF1A, ARHGAP12, RNF182, URGCP, VCAN, FBXL3, CDC5L, USP11, LMAN2, BABAM1, CDK16, POLR3D, CLCN4, SEC24D, WIPF1, PGM3, TCTN3, SND1, LAMTOR5, CDV3, ZNF302, GDI1, BTD, TPX2, SSR1, AP1G1, PAK1, KDM5A, CITED1, CCT6A, WASL, PTOV1, COG2, SF3A1, NCLN, SIN3A, STIM2, CDC6, EHD4, SMARCD2, SLC47A1, LMO4, PIGT, MIA3, MAU2, METTL26, BCAR3, TRPA1, PRPF19, PSMB5, FEM1A, LTN1, CENPA, PEX1, HSPA5, MRTFB, ADRM1, OAS1, KEAP1, GMPR2, ITGB6, ORC3, CHTF8, RLBP1, SMPD1, DCP1A, BCLAF1, RNF181, COL15A1, MCM5, CAND1, ANP32E, CDK7, PLEKHA4, PHC3, ABCB5, SMAP2, ARCN1, ETV5, GSK3B, NPTX1, DHX40, NCBP1, HINT1, AP5Z1, ECT2, PDZD9, HACL2, AKT3, RNF5, DHX8, RPL10, SYNJ1, SMARCC2, MBD2, UROD, TOP1, DDX5, RPP25, BNC2, HUWE1, PLEKHA1, DAPK3, SHMT2, CRTAP, VPS39, MTCH1, NSF, RBM18, TOR1AIP1, MED25, TMED3, OFD1, PSME4, ELMO2, EIF3J, FOSL1, SF3B4, GIT1, EPS15L1, SSPN, DCAF11, ANLN, FCRLA, DNAJB2, INTS6, WDR19, THBS4, ASXL2, SKAP2, WWTR1, DPY19L3, HABP4, LIMK1, CYP20A1, SNRPA1, GOPC, UBE2L5, VPS53, STX18, E2F3, PTPN12, PDIA5, INTS13, KNTC1, MCM3AP, LEMD2, THAP4, SETD7, GTPBP4, NF1, AGGF1, LYST, BCAS2, TAF7, UCKL1, XPO1, YPEL5, RPS6KA1, EIF3M, GDAP2, CDC40, EIPR1, RGS11, RABL2A, UCN2, KDM3B, UBE2B, MADD, CENPE, CPM, RAD18, HM13, ENOX1, CNOT8, KDM2A, CELF5, CEP250, TAOK2, DOCK5, TWF1, CNOT3, NAB1, MT-CO2, TBX20, RAB20, THADA, ACTN1, AZIN1, DTX3L, TOP2B, FBXO11, NUTF2, BCHE, RPS3A, OST4, RCN1, ZFP14, GNB2, DTNBP1, GREB1, FIS1, FLCN, COASY, PARP10, SGSM2, RPL19, PTS, PANK3, PDXDC1, NDOR1, ARNT2, USF1, THOC2, STN1, NUFIP2, ORMDL2, PAPOLA, DCUN1D1, TPR, GYG2, LIFR, SOCS6, ARL4C, PARP4, NLGN3, PPIP5K1, BRD2, IWS1, MAGED2, TOX4, VAPA, NPL, ELAVL4, P2RX7, SNAI2, KMT2A, MX1, RRP12, SNX1, ETFB, CHMP4A, FKBP3, GSTT1, MBTPS2, CSNK1A1, AP2M1, OLIG2, DAB2, ATP6V0A1, EPHB6, RAP1GDS1, G3BP2, SAT1, CASKIN2, HACL1, RPF2, DUSP6, BIRC2, UBE4A, PKNOX2, CATSPER2, NBAS, QSER1, ECE1, DPYSL4, TNKS2, LDHB, DKC1, SMAD3, PLXNB2, HDAC9, SQSTM1, NUB1, MPHOSPH8, ATF7IP, XRN1, FNBP1, TEX10, C6orf58, IFI6, LRP1, CDK5RAP3, TRIB2, TCN2, KHSRP, BTN3A3, CPSF2, TAPT1, AP2B1, DAAM2, DDX59, HJURP, SARAF, PPP3CC, SRXN1, PFDN1, HEXB, TRAM1, PDCL3, MEF2C, CUL3, NTPCR, LYRM1, IMPACT, NUDT14, DENND1B, RXRG, RNF213, THEM4, HECTD4, STXBP4, ABCE1, RPS20, IPO9, HSPA8, MTOR, DOLK, SRSF10, RNF114, RPL18A, NUP50, TIMM23B, SCAF8, EHD2, MTM1, AP2S1, DUS4L, MEF2A, BTN2A2, RALY, ELAC2, CILK1, DVL3, ORAI3, AMFR, CLCN7, DRG1, SESN3, SNCA, GAA, SEC24C, RERG, RNPEP, NFIX, BICD1, NIN, CD99L2, KIDINS220, AHSA1, NSUN2, H3-3B, IRS2, ASTE1, TNS2, DAD1, COG8, CLIP4, MAPKAPK5, H1-10, MAF, RASGRP2, STK10, PCBP2, RRM1, CDC73, MELK, BTBD1, CCDC107, PSMB3, FBXO22, ARID2, VHL, MYH10, PPP1R3A, CNOT1, RPS16, PAICS, GCC2, BYSL, FEN1, NUP88, CKS2, KCTD1, COPZ1, TCAF1, PPP6R3, TAF2, GIPC1, INF2, GPX1, MRTFA, COMMD4, DPH5, TSEN34, ELAVL1, ATP6V0D1, ADSL, PDGFD, RFC5, RCAN1, SPRTN, HEY2, MCM4, HOMER2, CEP63, TP53, EMC7, CYP4F11, CCND1, NUP98, COPB2, RPL35A, PDCD4, FAP, CHKB, GPR143, FXYD1, ARPC4-TTLL3, RING1, ADCK2, MAPT, POLR1C, TRIM28, HOXA1, GSPT1, UBL4A, FCAMR, PPCDC, TTC14, UTP25, FYTTD1, KIF3A, SNRPG, SYK, BCL3, SOCS5, RBBP4, MED8, COL14A1, ALYREF, CHML, PSMD2, CASS4, DCAF4, LIMS1, CKAP4, ILK, ASCC3, FIBP, FANCB, SGCB, TSR2, GEMIN4, CERS1, ZFAND6, CPNE8, MICAL1, HEATR1, APOL4, DUS2, CHIC1, RPL27A, G2E3, ARL2, MGST1, HAUS1, CDK2, CHST14, ANK2, C10orf90, KLF15, SNRPA, TRIM11, INO80, HSF1, MVB12A, RBM5, PATJ, MED12, REEP3, LANCL1, C1QL4, CHEK1, NUDT13, SOAT1, PEBP1, SNX14, BMPR2, PSME3, SMC3, DCTN1, UBE2A, KAT2B, UEVLD, NELFA, EIF3F, SNAP29, NACC1, CSTF1, MSANTD2, ATG9A, DCTN2, KIAA0319L, RB1, SLC61A1, S100A6, DHCR7, TRHDE, APBB1, COPS8, DOCK1, INTS14, PCBP1, PSMC3, RSL1D1, GPANK1, HSPA4, SF1, ANXA2R, FUBP1, PBXIP1, EFCAB6, UNC50, RPL18, IST1, SIAE, MORC4, IGBP1, ZNF292, COPG1, FASTKD4, CWC15, PSMD7, ID1, PARN, AGRN, TYW2, FAR1, NUDC, HOOK3, LAMP5, AHCTF1, HIP1, MCM8, U2SURP, PCGF1, NDST2, P4HA2, WDR4, DDX39B, SPC25, TPCN2, EMC3, HACD1, WDR20, ACLY, SASH1, PIR, ACOX1, SLC24A5, ZNF827, ABI2, STAG2, HNRNPC, NOB1, UBE2S, FKBP9, BABAM2, GOSR1, CIAO2A, TASOR, GLOD4, MOB1A, ABCA1, ARFGEF2, XPO6, P4HB, LYRM2, RAB14, ABL2, SLC38A2, RTN4, PFDN5, MZT1, STAU1, COPS7A, AAGAB, BAZ1B, TCTN1, SEC14L5, GOLGA4, SSR4, ZBED5, FUZ, LOXL3, BAZ2A, SPIN4, ANKLE2, ASPM, MOXD1, TSPAN14, TRIM65, RPN2, PPP2R2C, NMT1, ILF2, COG5, ZNF655, OCIAD1, TNKS, PSMA2, MBP, STK35, PKN1, TRAK1, PRDM4, PKM, RBL1, CUBN, PRCC, DHX58, PRPF40A, BAG6, ARHGAP45, NUF2, SLC25A36, NCAPD3, ZBTB40, CORO1C, SMC1A, EXOC1, HK1, CUL4A, GLE1, NEDD4, GDAP1, ATXN10, XRCC5, DCXR, USP5, METTL8, BRAF, AFAP1, MAP4, BBS10, ACAD11, RAI1, MIPOL1, TANC1, TTC13, TM7SF3, MKKS, ARPC1A, RBM12B, NEMP1, CEP41, SF3B3, ARF5, ZMIZ1, ZBED1, ISOC2, NDC80, EFR3B, MMP8, COG4, MFSD1, PSMD1, TRIM2, SMC5, TRRAP, PHF2, RAB11A, RANBP1, KCTD3, BAK1, CDC27, CUL7, APC, ABCD1, TRPV4, CENPL, RUSF1, PLEC, ARHGAP5, BIN3, SRSF9, NAP1L4, SCARB1, TRMT1L, DDX3Y, GAB2, IER5, CCAR2, DNHD1, PSMA4, MYC, IBTK, ZNF644, CARD6, STK36, FTO
